Paper: PMC11012485
Source: Rummagene, which extracts columns of genes from supplementary tables. Genes are given as human symbols even where the study used another organism, and not in the table's order.

Column: ijms-25-04027.nxml-Table_1-Name
Genes (11): CDK2 CDK4 CSN1S1 CSN2 CSN3 FASN JAK2 LPL PCNA PPARG SCD
